Paper: PMC9297641 (part 18 of 92)
Source: Rummagene, which extracts columns of genes from supplementary tables. Genes are given as human symbols even where the study used another organism, and not in the table's order.

Column: 12920_2022_1306_MOESM3_ESM.xlsx-GO_gene_sets_used_in_the_GSEA-Unnamed_53
Caption: Additional file 3. GO and KEGG gene sets used in the GSEA
Genes (2130): SMARCA2, PBX1, MMP14, OFD1, PDE1B, GSK3B, ZHX2, POMT2, CASP3, PTX3, HOXA7, SRPK1, MAN2B1, FBN1, IRS2, PTK2B, CYFIP1, CBX3, ENY2, CCL5, NGFR, GALNT2, MTA3, HOMER3, DHX8, USH1G, VPS36, FGA, SLC39A14, EEF1A2, TWIST1, CCR2, ATRN, COL2A1, HBA2, DCTD, COX7A1, NFKB2, FKBP1B, IL7R, IRF1, ASMT, FANCL, KIF1B, VIP, CYB5A, CXCL11, MAFA, PTDSS1, ABCC12, CBX8, EGR2, SCO2, TRIAP1, TEK, BCOR, SMARCB1, GPC4, ADNP, SELE, PDE7B, GCLC, MPDU1, EPHB1, EPB41L1, LPA, GTPBP1, C1QBP, KRT10, SYT15, CYBB, SYK, TNFRSF1A, MYOG, AKAP12, NFE2L2, HLA-DRB5, GPM6A, DGAT1, ITGBL1, BBS7, GMFG, F2RL1, SREBF1, SLITRK4, VHL, ATP8B1, GSS, CFTR, BCORL1, GPX4, CTSS, IL15, LCK, SERPIND1, CLTCL1, ATG16L1, HADHB, P2RX5, PRX, ING4, CDC34, RMI1, PIK3CD, HNF4A, CACNB3, RAF1, TSEN2, COPG2, DPPA2, NUDT16L1, SERPINE2, UBQLN2, PLCG1, NDUFAF1, CTNNB1, CNTFR, ODC1, BAG5, WNT1, MEN1, LAMB3, CD86, TRIP13, MRPS10, FANCM, TMEM38A, BRCA1, ADD3, MLYCD, AFG2A, KRT16, LNX1, GAMT, TK2, P2RX7, PDPK1, PHB1, SETMAR, LGMN, MYF5, UCKL1, HLA-DRB4, EIF4EBP1, DTNBP1, HINT1, RGN, SMAD7, SMARCA4, PTPN12, GATA4, DGKQ, AGRP, GRIN2B, PSMD8, ROCK1, PDE6A, SP110, IL21, PROK2, UPF3B, SFRP1, SLC15A2, SLC11A2, JAM3, TUBB2B, SIX4, DHH, PTPN3, GNRH1, OTUD7A, UGCG, PRDM14, PSD, SIRT1, ZBTB7B, PPP1R3E, CRMP1, PRKCE, ADAMTSL2, USP9X, RFC3, HMGB1, BSN, DDX3Y, LDLR, NDUFB10, CBFB, SMARCD2, TAF1, NEDD4L, KRT17, SLC20A2, NPM1, B3GALT6, NOTCH2, VAMP4, UQCRC1, SLC1A4, GFM2, NUP93, YARS2, ATXN3, SNX12, GNB1, IFNG, WAC, ADRA2A, SLC2A1, SYNE1, ACADVL, DLL1, EPHB3, SCRIB, MIB1, NUP85, CDC5L, CEP250, OBSL1, APEX1, SAA1, PHF20, SKIC8, PCDHAC2, IARS2, MASP1, HOXC4, GBA1, SLC9A9, TP53, CD9, FANCF, IFT140, LIME1, ARIH1, LMTK2, RPL18, PAK1, PIGN, SOX18, PPARA, MUC15, LTBP3, TRAIP, ASAH1, FCER1G, PRELP, FCHO1, KCNE1, AMT, TLR2, SNRPD3, TGFB3, TTYH3, LRRC8A, PDE2A, GMPS, PTPN22, SLC15A4, ALG9, LSG1, LIPA, GRIA3, RASGRP4, GLI1, NAT10, WNT7B, LRIG2, ANAPC1, NBEAL2, FOS, LYST, DAXX, FRAS1, CTDP1, MRPS21, RBM15, MCL1, CLASP1, EXT1, EDN1, NSUN3, SLC35E1, PLEK, ZFP36L2, NDUFB11, XRCC2, PHACTR4, TRAF7, THOC1, NUP214, CYP1A1, CPT2, PEX1, DLGAP4, RUNDC1, PTPRM, PSMD7, YWHAE, NUDT16, TBC1D10C, CUL3, HTRA1, ARHGEF19, RCOR2, PTCH2, RNF10, NUP98, UBOX5, PIGA, FBXO38, PCMTD2, KIF4A, PGM1, ATP7B, CDC25C, DCTN1, CLDN1, RFX5, PFN2, UBA52, FAM111A, TBXAS1, CTF1, MYOD1, MAP2K1, PLEK2, ST3GAL1, AUTS2, SPTB, NFKBIA, PDIA4, LIF, TGIF1, CCNH, FZD3, OPRL1, PSMA4, TCF7L2, PKD1, STAT5B, FADS3, POLR1A, TDRD7, NFKBIZ, DYRK1A, HLA-G, PRMT1, CCL3, IL2RA, ENG, FBXL5, GZMM, GP2, POLR2B, BFAR, RUSC2, SFTPB, RHBDD3, ABHD5, FZR1, RNASE1, ANKRD16, TTC7A, VPS33A, ADAMTS1, PNPLA2, TRADD, GTF2A1, FFAR1, MYO1E, PLXNB1, LDHA, AHI1, CRAT, CLDN7, EZH2, CD47, SLC18A2, COX6A1, COQ3, MDM2, COG6, BCL6, PYCR2, MNS1, KLHL13, PITX2, ASPH, NEK10, NOG, MDH1, SEMA3F, POU3F4, GFM1, SRP54, NFASC, CDH15, TBC1D24, COL6A3, HCN4, LHX4, TLR5, CRHBP, SLC67A1, NLGN1, S100A9, RPS27L, KLHL24, BRAF, DDX1, PRKAR2A, HBEGF, SNAP29, EHD4, PSRC1, ARNT, SPARC, PARD3, SUPT7L, PPP2R3C, DUSP22, ABCC1, ZFX, ELL, LPIN2, TAOK1, PRDM5, DAP, PLAUR, CXCL14, CREBBP, RNF125, ATCAY, PTGFR, EVL, BBS4, HEMGN, SLC9A7, WDR26, ARG1, MYO9A, KIFC1, PDE4D, FGF1, GEMIN4, RET, ANGPT1, PTEN, SDF2L1, JUN, NUSAP1, SETX, CTNNA2, CLEC7A, FOXI1, SYNE2, EGR3, SPRY4, EXTL1, ARHGDIA, CSNK1E, CCL19, SRCAP, UBE2B, SLC1A3, ASCC1, PDHX, NCAM1, HBA1, ARPC1B, BGLAP, PPP1CA, RTN4RL1, SLC39A4, TARDBP, HSPD1, CHFR, POMT1, ARSB, DRD4, DEFB1, GAD1, LMAN1, GLUL, NOTCH1, S100A14, CLASP2, TREM1, REPS1, ATP6V0B, PKLR, SHH, RPL31, LMNA, KLRC4, RSPRY1, LCMT2, HLA-E, ERBB4, ZNF703, SMOC1, SGPP2, ASH1L, XPC, SPIRE1, GPR137B, WDR4, PKD2L2, RPL5, ATP6V1H, RPL32, PDIA3, OR6Q1, RAB11B, SH2D1A, SDC1, MRPS23, ARHGAP25, PHOSPHO1, AQP3, HTR2A, POLR1C, ARRB2, AFF4, LAMA2, RPL14, PIK3CB, PLTP, MYH7, RBM11, NTRK1, SDCBP2, RAD23B, RHOG, NKX3-1, SEMA6A, FECH, SCT, RPLP1, PHGDH, LAMA1, BANK1, MOSPD2, DPP4, KCNA1, STRC, NPPC, CTSL, FBF1, BRD4, MMP9, FKBP10, ID3, TSC1, RAB4A, AKT2, HSPG2, PPP2R1A, PAFAH1B2, CTBP1, TPCN2, ALDH5A1, GLYCTK, ACHE, DTX3L, DNAJB6, SIRT2, CDC42, NOS3, AZU1, PSMD5, DNM3, VAV1, NTNG2, CTTN, GABRB3, AGER, DFFA, SULT1A3, EIF4A2, CDKL5, SH3PXD2A, GLTP, NRG1, WDR24, HMOX1, DMD, GNB5, PYGO2, SPTBN2, IL10, HK1, CHRNE, CTNNA1, HELB, SLC16A2, BLOC1S3, RAB3D, WWOX, EFNA1, PSMD1, VIM, SMURF2, AGXT, CRX, PADI2, MLH3, SUMO1, ODAD4, SPIN2B, WFDC11, RPS29, BAG3, RFWD3, SDF4, SENP3, LAMA5, TOLLIP, THSD4, PSMD4, SLC27A1, CERK, VPS35, SECISBP2, PSME4, RAP2B, YWHAG, DNAJB2, XPA, CASP10, CASP8, FGF2, CD244, IDE, IRX3, ST8SIA4, TERF2IP, CLCN4, TSSK4, ANPEP, SLC38A2, PSMD9, KCNH2, NANOS3, JAK3, PLK1, SYPL1, STK10, ME1, NTHL1, CRADD, RORA, SKI, PPP1R15A, KYNU, RREB1, MVD, RAB11A, DUSP10, NLGN3, MPST, ATF4, GSTP1, SOX7, MAPK13, PLXND1, ITPKB, MSX2, SFXN5, KIF7, NKX2-6, ERCC5, RPL11, CD40LG, PIK3R1, XRCC3, POLR3H, TINF2, HLA-DPB1, CRB2, NFYB, KIF5A, SORL1, NUP107, PLAA, CFAP418, FGB, CLNS1A, CAPN2, SLC37A2, ADIPOR1, CCND1, SOX6, SYT7, NTF3, COL8A2, SLC12A4, THG1L, ADRA2C, TBL2, WNT2, RETN, MME, CCT3, PBK, PDGFRB, IGFBP5, PIGW, HEG1, NUMB, BAD, FLNA, SATB2, HDAC4, WDR45, GPAM, ABCA13, GLO1, CALCOCO1, AMIGO1, SRGAP2, HAVCR2, PSMA2, P2RY12, CDC14B, DNAH1, SNX5, RNF20, CAT, CHM, TTL, NDUFV2, TERT, NDUFS8, MYH6, PTPRA, COX8A, PACSIN1, GJA5, GMNN, KLHL9, POLL, ORMDL3, NT5C, JUND, BTNL2, NSUN5, EPB41, TNKS, OR1C1, PPP3CB, KIF19, TNNT1, PSMB7, PEX19, ABCD1, ERCC6, CLEC4E, NCR3, DGAT2, CAPZB, DVL1, ENPP1, MYCN, P2RY11, ATXN2, TREM2, SLC35A2, NDN, USP12, GPR35, NDUFA1, TBC1D20, SCNN1B, FTO, ALAD, WNK3, SLC35D3, RYR2, MAP3K4, ASNS, F5, DPH1, ADAMTS17, BCR, LRRC19, GRIA2, ATN1, ANTXR2, MSTO1, CLN3, PPP3CA, ATP6AP2, TMC8, AHCTF1, STIM1, ISG15, ZCCHC14, LRP8, LGALS9, TGFB1I1, CCNF, TSC2, PTN, CPA3, APP, GRIK5, IL12RB1, KRAS, SMS, SMPD1, FGFRL1, ADM, TBX10, ATAD3A, CAMTA1, SCP2, ALOX5, PPP1R12B, LAMB2, PCM1, FIBP, POLG, HPS1, SCN5A, ERCC8, PHKA2, TBL1XR1, TRPV4, PNPT1, MANBA, F12, FRMD4A, FBXL16, ING2, DNM1L, AKR1B1, NCBP2, PEX10, RND2, COL1A1, ATR, HIF1A, HCN1, GBP5, VDAC1, KRTAP10-2, FLII, ARHGEF2, ACE2, MRPL48, CNOT1, LMX1B, DHODH, SLC3A1, PTTG1, TMOD3, IDH1, POLD2, SLC22A5, AGTR2, FLOT2, ITGAM, KRT23, TMED4, VIL1, PPT1, TTC8, ZRANB1, ABCC2, PEX14, CTR9, DHCR7, DNMT3A, RAB13, LYN, PPP1R3B, NPC1L1, SLC25A24, EP300, ADRA1B, PSMC5, PLOD1, NDEL1, SMG5, GSN, EFHC1, FGR, TAPBP, PHF8, GMFB, GPC3, BACE2, ERCC4, RPL35, MC1R, PAXIP1, PSME2, CFHR1, ITGA4, NOX3, KIF3B, METRNL, CTSZ, CACNA1H, COL14A1, POR, TLR9, DACT1, CYP1B1, GREM1, TGFBR3, SGPL1, GHRL, ABCC6, RPL36AL, MPV17, CD83, DSC3, SDHA, TP53BP1, UNG, KIAA0319, PSMA7, TNFAIP1, RNF43, TYRO3, GNS, FREM2, PHPT1, EFTUD2, DNAJA3, ECRG4, B3GALNT2, KCND3, RANBP3L, PRKAR1A, GNAO1, TNFRSF21, SLC22A4, CNOT3, SIRT4, RAD21, TNIK, ATM, PUM1, ITGA5, QDPR, SLBP, B4GALT2, ADIPOQ, AXIN2, ITGA2, BMPR2, TARBP2, CHST3, KCNK3, CX3CR1, HOXD13, DYNC2LI1, NPTN, CEP57, LBP, PKIB, MEGF8, ABCA3, KIF13B, GFPT1, BLM, RNF187, DNAJC19, S100A12, PDE6G, TGFB1, SLC45A1, ENTPD7, EPHX2, ABCB7, MAGOH, FOXC2, NUP205, CASP1, IFI16, MAP2, MYOT, IFT57, DAAM2, DPAGT1, PHYH, IRAK1, KCNJ1, NME4, MRAP, MECP2, GTF2F2, EIF4E2, TCF4, PHF2, LRRC8D, IL1RAPL1, DGCR8, SET, FBN2, JAG1, VASP, HMGCS2, TMEM9, SHMT2, CAPNS1, TASP1, NSUN4, OTUD3, NUMA1, NCF2, NOX4, ZNF451, AURKA, ENTPD5, CAD, OPA3, CASQ1, NSMAF, FGF20, PTGER2, CBX4, HDAC9, CD80, JMY, MAB21L2, LMOD1, ARHGEF5, CDH23, ALG3, CD320, RBBP4, SACS, TGFBR2, PIK3CA, DRD3, IFT81, IL21R, ALOX15, EIF2AK4, NAB2, ALOX15B, PER2, RRS1, PITPNM2, CD55, BMP5, SEMA6D, ARSA, SGCB, ST6GALNAC5, DNMT1, PRRT2, HECW2, MAML3, CAV1, GGT1, PLEKHH2, IFT52, PPM1F, MX1, EMILIN1, WNT16, CNOT12, SERINC5, LRRC32, RAB27A, RAD54B, FKRP, ADAMTS13, CD81, RTN4RL2, SART1, IFI27, HMGA2, EVC, KLRK1, ARMC10, PGM2L1, CXCL1, SWAP70, DRC2, NFKB1, KCNG1, FABP1, SNCA, MORC2, RPL4, YY1, SOD1, CLDN9, IL19, COX10, DNAJC5, CYC1, NDUFS2, CASP9, KCNMB4, RPA2, SLC4A1, SGTA, COX5A, LMNB2, RAPGEF1, FCGR2B, RAPSN, IQSEC1, RAD9A, IGBP1, PIGY, BRSK2, ACVR1, ARC, RPL26, IDH3B, GPT, JAK2, EIF4G2, NRP1, DAG1, IL6R, DIP2B, FOXC1, TYSND1, CACNG8, HERC1, COX7B, NTNG1, KIF14, EPS8, CPEB2, AASDH, TBX3, GNAQ, VPS41, WDR81, MAP1B, GSR, CSF1R, GRIN2A, EXOC4, ABL1, GNA12, DRC4, SOD2, PTPRC, ALKBH7, SIM1, DDT, CDC73, CSF2RB, PRLR, TP53RK, PURA, RAVER1, RPS23, ATP6V1A, HBQ1, SLC6A1, IL6, DLG3, SOAT1, BSND, ISG20, LIMK1, RXRA, GPC6, RAN, ABCA4, SLC7A7, SLC7A8, RPS6KA6, KRTAP13-3, MAP3K1, ANXA1, PYHIN1, COG2, EGFR, BSCL2, DDAH2, CAPG, GOSR2, P2RY1, SMARCC2, RANGAP1, SCN9A, COL1A2, STXBP1, DGKZ, G3BP2, MYO9B, P2RX1, KLB, DUSP19, LRP6, IRAK4, APEX2, SERPINB7, KIAA0753, PTPN11, RNF135, HPGD, FIP1L1, HCCS, RBP5, PRDX1, LLGL2, DAPK1, BTK, NUB1, BCL2, MRPS7, HMGA1, TNFAIP3, MYH11, STAT3, ERCC1, ZSCAN4, TRIM32, LGR5, ZNF683, KIF20A, ADORA1, CPSF3, CTSK, CPAP, VPS13A, COL6A2, AIF1, NMT1, RAD51, IKBKG, CYP7A1, PSEN1, LEPR, MICAL2, ATP6V1E1, LPIN1, FANCD2, FOXE1, ACSL5, PEX5, MITF, UNC13A, EIF2B2, NEK2, RAB20, RFXAP, CTLA4, OR6C3, NAGS, LMOD3, MRPL13, ILK, DONSON, TBC1D22A, POU3F2, MORC3, SNRPB, KCNK4, HSPA8, MFAP5, RSPO2, B2M, OSBPL2, DYNC2H1, BMP7, IL6ST, DDX5, CD46, HRAS, DEAF1, SPTBN5, CCL14, SCN1B, TRDN, ASF1A, PARN, SETD1A, TRPC4, SNX10, CDKN1B, SBDS, GNGT1, SMARCE1, IL4R, STXBP5, DMPK, MDH2, ESRRG, GSTO1, SMAD5, RERE, PASK, ANTXR1, COL8A1, RIT1, UBE3A, NHERF2, SEC63, CLOCK, DCX, PUM2, POU2AF1, PLA2G7, PIGV, MX2, CHD7, HBB, OGFOD1, F2RL3, OR1D2, PRC1, PRKDC, ZDHHC7, NNT, ANAPC11, SEC14L1, MR1, TMLHE, RHOBTB3, MKKS, GOLPH3L, MAP3K7, EXOSC10, WNT10A, GRN, CLEC2A, FXYD2, SMCP, SUPT6H, CYP2W1, RFT1, RAB26, LMNB1, HGS, DNAJB13, PSMB3, CCL21, NIPA1, SLC25A19, HES5, KCNA6, DDB1, VAC14, CCT5, FGFR3, METTL5, CHST11, DBF4B, CAMTA2, RSAD2, GAS6, HSPA1B, PDK3, GPD2, MAPK8IP3, TCF20, MOAP1, UQCRFS1, TCN1, CNTN2, ATP6V0A1, RAC2, KLHL2, SNX4, TNRC6B, MAPDA, NPEPL1, CAPN3, NDUFS7, RGS4, NMB, GIT1, NARS2, GDF5, AKAP4, KCNJ8, DDX6, KCNQ1, SNPH, MLKL, NFIA, MMP2, SEC23A, SPAST, BCL11B, CARD11, NUAK1, KIF5B, TRIM37, SOX4, PCDH11X, COG4, PMPCA, TRAF3, PRNP, MYH3, PFDN4, ETFDH, KIT, CALM3, STX1A, DHX37, TREX1, CCBE1, MSH2, POLR2H, PARP1, OR4D11, KIFC3, PCDH19, RDH8, SLC25A13, RELN, CDC6, PHF19, PAX8, XYLT2, CDK5R1, RPL12, SLC38A1, IFT122, CENPO, TPM2, AMPD3, ADSL, MYD88, TRH, PPM1B, GOPC, PRKCG, PPRC1, PIGL, BCAN, CEP55, TMEM126A, PRPS1, RPL30, FURIN, BAMBI, SSH3, AP2A1, FGF19, PMF1, PTPN20, CP, RIN2, LCMT1, INCENP, SLC35B2, IRF4, WARS2, GYG1, POLR2D, NPC1, APTX, STK39, GPI, CD74, WBP2, GNG5, GALNT3, CBS, PTK2, METAP1, POPDC1, S100A8, POM121, SMARCAL1, FOLR1, UCN, FLT3LG, ZDHHC3, POLR2G, GNMT, HSPA1A, VTI1A, ITGB3, YY1AP1, PSME1, SLC29A1, NR1H2, SHCBP1, TNFRSF12A, AP1S2, DVL3, GAA, OPA1, ACOX1, IDH2, C9orf72, PPP2R5B, MRPL21, SREBF2, ATP1B2, SQSTM1, MFSD8, RBBP8, ZC3H12A, STEAP4, CYP26B1, USP36, CAMK2D, OCIAD1, PCCA, DNM2, LEF1, AIRE, PPARD, SOS2, OSCAR, NEFH, COQ6, SRP72, NEK1, TAL1, SLC25A11, FYN, CDKN1C, BMP2, ERCC2, CRKL, NME2, ZNF639, MAN1B1, USP7, LIPE, SEMA3E, HUWE1, NCOA1, DCUN1D3, DUSP8, PPP2R1B, PLK4, CYP2R1, SAMHD1, HOXC13, PPARG, PORCN, ARFIP2, GOLPH3, HIRA, ARF1, ZFP36L1, SNAP25, CNR2, MTX2, PRDX5, SMO, NKAP, NECAP1, ITGB2, RAC3, PODXL, UBB, CSNK2A1, HAP1, CAMK2G, GYS1, NUP37, VEGFA, ATP13A2, IFNA8, POLG2, SRI, HRH1, NEIL1, EBP, ZDHHC8, NDUFA12, PKD2, ADPRH, ITGA2B, BAX, SPATA2, COG7, FADD, PPP1R3D, ATP6V1B2, MRPL3, RPL10A, PRG4, IGFBP7, TMEM67, WDR73, CAMSAP1, AVP, HSF1, ITGA7, HTR2C, EFNB1, RPS26, RARA, TIPE3, DUSP6, MRPL39, SMC3, PIK3R5, SCAMP5, FOXF2, MAP6D1, SOX8, INPP5E, GDI1, DST, TXNL4A, RAD17, PLCXD1, DBN1, CLIC4, B3GALNT1, IRGM, SETBP1, SLC35A1, EFNB2, SMCHD1, XYLT1, NF1, RNF175, BTG1, DLST, POMGNT1, MDK, SLC30A8, FUNDC2, NIN, GRIN1, NUP54, PLAGL1, FEN1, TRAPPC6B, PLRG1, PRKAG2, ADAR, IKBKB, TSPYL6, ERF, SLC43A2, CABP4, COL4A1, MYOCD, HOXA5, NXN, SDC2, NCF1, PPP1R15B, CPSF2, TPRKB, TMEM100, GABRD, TG, EDEM3, CDH1, OTP, M6PR, ARX, TMEM64, SCNN1G, TGM3, HRH4, NDUFA10, HMGB3, FUCA1, ROPN1B, APOL1, CHD2, PEPD, TESC, CHSY1, DDX47, BMP6, OTUD6B, CYB561, PRKACA, WNT10B, RARG, CPNE7, FZD2, PRDM7, DRG1, EHMT1, RAB11FIP2, GTF2H3, BAP1, ALDH18A1, ATP6V1B1, DPF1, MRPS12, WNK1, ATP1A4, MAPK1, EMD, SLC9A1, GOT2, HLA-DQA2, NR4A2, USP25, CNTNAP2, C12orf57, SCARB1, ALDOA, SLC19A1, SEMA4A, SLC17A5, ABCB4, SLC25A22, PMM2, NPY2R, GHSR, PSMD12, GRIK2, CDT1, P2RX4, CNP, UROD, MBNL3, TNFSF13, RGS2, RAD51C, PDGFRA, WT1, LBR, EHD3, THAP1, VCAM1, SLC30A10, CHMP2B, FBLN5, PPOX, P2RX3, SMARCD3, ALPI, NCK2, TRPS1, RCC2, CNOT7, EPHA4, SLC31A2, SLC26A2, ATP7A, NCOR1, ELOF1, CEP192, MAPRE1, SNAPC4, ALAS1, WNT3, WDR19, PIGH, CA2, RIOK2, MEF2C, PRKG1, MAPT, CLDN23, WNT7A, GTPBP2, INS, GABRA2, NEDD1, SEMA5B, FBXO7, HIP1, GAS1, ZNF513, SNRPN, MCFD2, B4GALT1, ADRB2, SYT11, CYP4F3, ZBTB1, CYLD, CDK5RAP2, NCSTN, APOF, ABCA7, MUC1, ADORA3, ACTB, DAB2, EEF2, HHEX, HCFC1, PLD1, MSH6, ACOX2, GTPBP3, PLA2G3, SLC6A4, IL12A, SYNPO, CAMK2B, DDX3X, FOXE3, NDUFA9, SPI1, ADAM23, REEP1, PML, MAP2K2, CBL, ATOX1, NACA, CDC20, GNG7, UBC, DSEL, ACTN2, TMCO1, ACTN1, FBXW7, PRPF3, NOX1, P4HB, ATRX, PABIR1, ACD, PIM1, DGKH, TALDO1, XRCC5, IL5, HDAC10, UBE2Q1, RHEB, TLR4, LEP, SNX14, MYB, KIF11, AIFM1, ANAPC2, LGALS1, LZTR1, LTF, GTSE1, PKD1L1, USP5, KCNAB1, ATP6V0D1, ASB2, RAB11FIP5, PPFIA4, PLA2G6, SVIL, DIO3, ERN1, SCN4B, HCLS1, MYCBP2, MYO1D, SMAD4, SDHB, TSEN54, SLIT2, AP1G1, RAD54L, SPN, STYK1, ABCC9, DEPDC5, GALNT14, APOM, MEI1, CYP26C1, PCYT1A, NUP188, HSPA5, P2RX2, NFATC3, EHHADH, RFC2, NODAL, GPR137, MADD, RYR1, STAM, DYNC1H1, CRTC1, SKIC2, RPL15, EMP2, RNF6, CYP4F11, DYNC1I2, E2F1, BIRC5, EPHA1, GABARAPL1, FES, ANXA2, CSPG4, PSAP, AXL, NF2, RHOB, DISC1, CDC42EP4, ZW10, TMTC3, NDUFV1, ALDH4A1, TNF, ADM2, ST3GAL3, CD247, KCNN4, LRFN3, ISCU, UBAP2L, PANX1, HFE, NPFF, PPP2R5D, FXR1, GPR161, SMG1, PPP5C, IFNGR2, WFDC10B, DIAPH1, SARS2, OPRM1, PTPRO, RPS15A, HLA-DRB1, GBX2, CNOT8, HAAO, IQSEC2, PEX13, GCH1, ABCD2, MAPKAPK5, KCNJ10, PLK3, ICAM1, RRAS, SNRPD2, GPR174, HCRT, BRCA2, ISL1, VAMP1, VCP, RAB11FIP1, VDR, LAMP1, ASXL1, CALM2, CD6, TSNARE1, TAP2, EGF, MAFB, PRTN3, TNFSF4, TUBB3, MRPL52, ABCA2, MRAS, ACACB, RC3H1, SMAD3, YIF1B, CRY1, NONO, PRKCD, DNAI2, PIK3CG, FBP1, MUSK, SLAMF8, MAPK3, FLI1, VAMP2, EEF2K, DCC, EXOC7, TIMM9, GCKR, HSPA2, DHCR24, GRAMD1A, ORM1, SIRT6, ITPKA, AKT1, FXN, ARL2BP, TXNRD2, MED12, WDFY3, NRAS, BET1L, CCL2, FLNB, IGFBP2, TMEM102, CTH, AP2B1, PPCS, TFEB, VEGFB, CRH, LIMA1, HMGCR, GATA3, WFS1, AGRN, SYT9, GATA1, SON, UBAP1, CDH2, FBXO31, CALB1, ZNF675, DECR1, NDST4, ZBTB20, UBP1, FSCN1, LAMP2, TIAM1, TRPC5, PLCB1, CXCL12, CEP290, VSIG1, G6PD, ATF5, NUP62, GSTK1, GGA1, ZMPSTE24, COL24A1, ZMYND10, HLA-DPA1, NANOS1, DLX3, OMD, DDX10, RB1, PRKCSH, TCEA1, HSP90AB1, SNX3, GUK1, ADAM17, ST3GAL4, ITGB1, KLHL12, MAP1LC3A, FXYD6, CHMP4C, PLOD3, EDAR, SOS1, TFCP2L1, PLA2G10, NIPBL, GP1BB, KCNS1, PSMD3, RICTOR, CLCN5, TNNT3, PPP1CB, LATS2, MAPK15, SORT1, TMEM107, BOK, PRDX2, GAN, LY96, TRPM7, ETS1, RELA, DHFR, PDK4, VCPIP1, PRDM1, SERPING1, NLN, RBX1, P4HA3, DKK1, MYO7B, ALDH8A1, SNX17, ARFIP1, CALR, RPP21, MYL2, PLCD1, SI, IFT88, AFTPH, KIF23, CFH, NDE1, DKC1, MAPK14, ANAPC5, HIC1, DBNL, RPL38, TAF9, BICD1, CD79B, CD36, ECEL1, PAX2, ATP2B4, SLC35A3, EMB, SPINK6, LIPH, PSMB5, EFEMP2, PEX26, SLC22A13
